Source: Rummagene, which extracts columns of genes from supplementary tables. Genes are given as human symbols even where the study used another organism, and not in the table's order.

Genes (34): AAK1, ABL1, ABL2, ACTR2, ACVR1, ACVR1B, ACVR1C, ACVR2A, ACVR2B, ACVRL1, ADCK1, ADCK5, AGK, AKT1, AKT2, AKT3, ALK, ALPK1, ALPK2, ALPK3, AMHR2, ANKK1, APC, ARAF, ATM, ATR, AURKA, AURKB, AURKC, AXL, COQ8B, GRK2, GRK3, LMTK1
Column: 12943_2017_691_MOESM1_ESM.xlsx-Table_S2-Genes_investigated_by_targeted_sequencing_HGNC_gene_symbols_n_612_genes
Caption: cell lines purchased from cell line repositories or kindly provided by collaborators (Additional file **1**)  Supplementary tables. (XLSX 4615 kb)

Genes (19): BCKDK, BLK, BMP2K, BMPR1A, BMPR1B, BMPR2, BMX, BRAF, BRCA1, BRCA2, BRD2, BRD3, BRD4, BRDT, BRSK1, BRSK2, BTK, BUB1, BUB1B
Column: 12943_2017_691_MOESM1_ESM.xlsx-Table_S2-Unnamed_1
Caption: cell lines purchased from cell line repositories or kindly provided by collaborators (Additional file **1**)  Supplementary tables. (XLSX 4615 kb)

Genes (68): CAMK1, CAMK1D, CAMK1G, CAMK2A, CAMK2B, CAMK2D, CAMK2G, CAMK4, CAMKK1, CAMKK2, CAMKV, CASK, CCND1, CCND2, CCND3, CDC42BPA, CDC42BPB, CDC42BPG, CDC6, CDC7, CDH1, CDK10, CDK11A, CDK12, CDK13, CDK19, CDK2, CDK20, CDK3, CDK4, CDK5, CDK6, CDK7, CDK8, CDK9, CDKL1, CDKL2, CDKL3, CDKL4, CDKL5, CDKN2A, CDKN2B, CERK, CHD3, CHEK1, CHEK2, CHUK, CIT, CLK1, CLK2, CLK3, CLK4, CNKSR2, COL1A1, COQ8A, CSF1R, CSK, CSNK1A1, CSNK1A1L, CSNK1D, CSNK1E, CSNK1G1, CSNK1G2, CSNK1G3, CSNK2A1, CSNK2A2, CTNNB1, STKLD1
Column: 12943_2017_691_MOESM1_ESM.xlsx-Table_S2-Unnamed_2
Caption: cell lines purchased from cell line repositories or kindly provided by collaborators (Additional file **1**)  Supplementary tables. (XLSX 4615 kb)

Genes (24): DAPK1, DAPK2, DAPK3, DCLK1, DCLK2, DCLK3, DDR1, DDR2, DGKA, DGKB, DGKD, DGKE, DGKG, DGKH, DGKI, DGKQ, DGKZ, DMPK, DSTYK, DYRK1A, DYRK1B, DYRK2, DYRK3, DYRK4
Column: 12943_2017_691_MOESM1_ESM.xlsx-Table_S2-Unnamed_3
Caption: cell lines purchased from cell line repositories or kindly provided by collaborators (Additional file **1**)  Supplementary tables. (XLSX 4615 kb)

Genes (27): EEF2K, EGFR, EIF2AK1, EIF2AK2, EIF2AK3, EIF2AK4, EPHA1, EPHA10, EPHA2, EPHA3, EPHA4, EPHA5, EPHA6, EPHA7, EPHA8, EPHB1, EPHB2, EPHB3, EPHB4, EPHB6, ERBB2, ERBB3, ERBB4, ERN1, ERN2, ESR1, ESR2
Column: 12943_2017_691_MOESM1_ESM.xlsx-Table_S2-Unnamed_4
Caption: cell lines purchased from cell line repositories or kindly provided by collaborators (Additional file **1**)  Supplementary tables. (XLSX 4615 kb)

Genes (14): FASTK, FBXW7, FER, FES, FGFR1, FGFR2, FGFR3, FGFR4, FGR, FLT1, FLT3, FLT4, FRK, FYN
Column: 12943_2017_691_MOESM1_ESM.xlsx-Table_S2-Unnamed_5
Caption: cell lines purchased from cell line repositories or kindly provided by collaborators (Additional file **1**)  Supplementary tables. (XLSX 4615 kb)

Genes (15): GAB1, GAK, GATA3, GCK, GRK1, GRK4, GRK5, GRK6, GRK7, GSK3A, GSK3B, GUCY2C, GUCY2D, GUCY2F, HASPIN
Column: 12943_2017_691_MOESM1_ESM.xlsx-Table_S2-Unnamed_6
Caption: cell lines purchased from cell line repositories or kindly provided by collaborators (Additional file **1**)  Supplementary tables. (XLSX 4615 kb)

Genes (10): FUT1, HAUS3, HCK, HIPK1, HIPK2, HIPK3, HIPK4, HRAS, HSPB8, HUNK
Column: 12943_2017_691_MOESM1_ESM.xlsx-Table_S2-Unnamed_7
Caption: cell lines purchased from cell line repositories or kindly provided by collaborators (Additional file **1**)  Supplementary tables. (XLSX 4615 kb)

Genes (26): CILK1, IDH1, IDH2, IGF1R, IKBKB, IKBKE, ILK, INPP4A, INSR, INSRR, IP6K1, IP6K2, IP6K3, IPMK, IPPK, IRAK1, IRAK2, IRAK3, IRAK4, IRS2, IRS4, ITK, ITPK1, ITPKA, ITPKB, ITPKC
Column: 12943_2017_691_MOESM1_ESM.xlsx-Table_S2-Unnamed_8
Caption: cell lines purchased from cell line repositories or kindly provided by collaborators (Additional file **1**)  Supplementary tables. (XLSX 4615 kb)

Genes (8): KALRN, KDR, KIT, KLHL4, KRAS, KSR1, KSR2, RELCH
Column: 12943_2017_691_MOESM1_ESM.xlsx-Table_S2-Unnamed_10
Caption: cell lines purchased from cell line repositories or kindly provided by collaborators (Additional file **1**)  Supplementary tables. (XLSX 4615 kb)

Genes (11): LATS1, LATS2, LCK, LIMK1, LIMK2, LMTK2, LMTK3, LRRK1, LRRK2, LTK, LYN
Column: 12943_2017_691_MOESM1_ESM.xlsx-Table_S2-Unnamed_11
Caption: cell lines purchased from cell line repositories or kindly provided by collaborators (Additional file **1**)  Supplementary tables. (XLSX 4615 kb)

Genes (74): MAK, MAP2K1, MAP2K2, MAP2K3, MAP2K4, MAP2K5, MAP2K6, MAP2K7, MAP3K1, MAP3K10, MAP3K11, MAP3K12, MAP3K13, MAP3K14, MAP3K15, MAP3K2, MAP3K3, MAP3K4, MAP3K5, MAP3K6, MAP3K7, MAP3K8, MAP3K9, MAP4K1, MAP4K2, MAP4K3, MAP4K4, MAP4K5, MAPK1, MAPK10, MAPK11, MAPK12, MAPK13, MAPK14, MAPK15, MAPK3, MAPK4, MAPK6, MAPK7, MAPK8, MAPK9, MAPKAPK2, MAPKAPK3, MAPKAPK5, MARK1, MARK2, MARK3, MARK4, MAST1, MAST2, MAST3, MAST4, MASTL, MATK, MELK, MERTK, MET, MINK1, MKNK1, MKNK2, MLH1, MLKL, MOS, MST1R, MTOR, MUSK, MYC, MYLK, MYLK2, MYLK3, MYLK4, MYO3A, MYO3B, STK26
Column: 12943_2017_691_MOESM1_ESM.xlsx-Table_S2-Unnamed_12
Caption: cell lines purchased from cell line repositories or kindly provided by collaborators (Additional file **1**)  Supplementary tables. (XLSX 4615 kb)

Genes (28): NEK1, NEK10, NEK11, NEK2, NEK3, NEK4, NEK5, NEK6, NEK7, NEK8, NEK9, NF1, NF2, NFKB1, NFKBIA, NFKBIE, NLK, NPR1, NPR2, NRAS, NRBP1, NRBP2, NRK, NTRK1, NTRK2, NTRK3, NUAK1, NUAK2
Column: 12943_2017_691_MOESM1_ESM.xlsx-Table_S2-Unnamed_13
Caption: cell lines purchased from cell line repositories or kindly provided by collaborators (Additional file **1**)  Supplementary tables. (XLSX 4615 kb)

Genes (96): CDK14, CDK15, CDK16, CDK17, CDK18, OCA2, PAK1, PAK2, PAK3, PAK4, PAK5, PAK6, PALB2, PASK, PBK, PDGFRA, PDGFRB, PDIK1L, PDK1, PDK2, PDK3, PDK4, PDPK1, PHKG1, PHKG2, PI4K2A, PI4K2B, PI4KA, PI4KB, PIK3C2A, PIK3C2B, PIK3C2G, PIK3C3, PIK3CA, PIK3CB, PIK3CD, PIK3CG, PIK3R1, PIK3R2, PIK3R3, PIK3R4, PIK3R5, PIK3R6, PIKFYVE, PIM1, PIM2, PIM3, PINK1, PIP4K2A, PIP4K2B, PIP4K2C, PIP5K1A, PIP5K1B, PIP5K1C, PIP5KL1, PKLR, PKMYT1, PKN1, PKN2, PKN3, PLK1, PLK2, PLK3, PLK4, PNCK, PRAG1, PRKAA1, PRKAA2, PRKACA, PRKACB, PRKACG, PRKCA, PRKCB, PRKCD, PRKCE, PRKCG, PRKCH, PRKCI, PRKCQ, PRKCZ, PRKD1, PRKD2, PRKD3, PRKDC, PRKG1, PRKG2, PRKX, PRP4K, PSKH1, PSKH2, PTEN, PTK2, PTK2B, PTK6, PTK7, PXK
Column: 12943_2017_691_MOESM1_ESM.xlsx-Table_S2-Unnamed_15
Caption: cell lines purchased from cell line repositories or kindly provided by collaborators (Additional file **1**)  Supplementary tables. (XLSX 4615 kb)

Genes (30): RAC1, RAF1, RB1, RET, RHEB, RIOK1, RIOK2, RIOK3, RIPK1, RIPK2, RIPK3, RIPK4, RNASEL, RNF220, ROCK1, ROCK2, ROR1, ROR2, ROS1, RPS6KA1, RPS6KA2, RPS6KA3, RPS6KA4, RPS6KA5, RPS6KA6, RPS6KB1, RPS6KB2, RPS6KC1, RPS6KL1, RYK
Column: 12943_2017_691_MOESM1_ESM.xlsx-Table_S2-Unnamed_16
Caption: cell lines purchased from cell line repositories or kindly provided by collaborators (Additional file **1**)  Supplementary tables. (XLSX 4615 kb)

Genes (53): PEAK1, PKDCC, POMK, SBK1, SBK2, SCYL1, SCYL2, SCYL3, SGK1, SGK2, SGK3, SIK1, SIK2, SIK3, SLK, SMG1, SNRK, SNX4, SP1, SPEG, SPHK1, SPHK2, SRC, SRM, SRMS, SRPK1, SRPK2, SRPK3, STK10, STK11, STK16, STK17A, STK17B, STK24, STK25, STK3, STK31, STK32A, STK32B, STK32C, STK33, STK35, STK36, STK38, STK38L, STK39, STK4, STK40, STRADA, STRADB, STYK1, SYK, WHR1
Column: 12943_2017_691_MOESM1_ESM.xlsx-Table_S2-Unnamed_17
Caption: cell lines purchased from cell line repositories or kindly provided by collaborators (Additional file **1**)  Supplementary tables. (XLSX 4615 kb)

Genes (47): TAF1, TAF1L, TAOK1, TAOK2, TAOK3, TBCK, TBK1, TBXT, TEC, TEK, TERT, TESK1, TESK2, TEX14, TGFBR1, TGFBR2, TIE1, TLK1, TLK2, TNIK, TNK1, TNK2, TNNI3K, TP53, TP53RK, TRIB1, TRIB2, TRIB3, TRIM24, TRIM28, TRIM33, TRIO, TRPM6, TRPM7, TRRAP, TSSK1B, TSSK2, TSSK3, TSSK4, TSSK6, TTBK1, TTBK2, TTK, TTN, TXK, TYK2, TYRO3
Column: 12943_2017_691_MOESM1_ESM.xlsx-Table_S2-Unnamed_18
Caption: cell lines purchased from cell line repositories or kindly provided by collaborators (Additional file **1**)  Supplementary tables. (XLSX 4615 kb)

Genes (6): UHMK1, ULK1, ULK2, ULK3, ULK4, USP28
Column: 12943_2017_691_MOESM1_ESM.xlsx-Table_S2-Unnamed_19
Caption: cell lines purchased from cell line repositories or kindly provided by collaborators (Additional file **1**)  Supplementary tables. (XLSX 4615 kb)

Genes (6): WEE1, WEE2, WNK1, WNK2, WNK3, WNK4
Column: 12943_2017_691_MOESM1_ESM.xlsx-Table_S2-Unnamed_21
Caption: cell lines purchased from cell line repositories or kindly provided by collaborators (Additional file **1**)  Supplementary tables. (XLSX 4615 kb)

Genes (236): ABL1, ACACA, ACTB, ACVRL1, ADAR, AKT1, AKT1S1, ANXA1, ANXA7, AR, ARAF, ARID1A, ATG3, ATG7, ATM, ATR, AXL, BAD, BAK1, BAP1, BAX, BBC3, BCL2, BCL2A1, BCL2L1, BCL2L11, BECN1, BID, BIRC2, BRAF, BRD4, CASP3, CASP7, CASP8, CAV1, CCNB1, CCND1, CCNE1, CD274, CD276, CD44, CDC25C, CDH1, CDH2, CDH3, CDK1, CDKN1A, CDKN1B, CDKN2A, CHEK1, CHEK2, CLDN7, CMC2, COG3, COL6A1, COPS5, CTNNB1, CXCR4, DIABLO, DIRAS3, DPP4, DUSP4, DVL3, E2F1, EEF2, EEF2K, EGFR, EIF4E, EIF4EBP1, EIF4G1, ELK1, ERBB2, ERBB3, ERCC1, ERCC4, ERCC5, ERRFI1, ESR1, ETS1, FASN, FN1, FOSL1, FOXM1, FOXO3, G6PD, GAB2, GAPDH, GATA3, GLS, GLUD1, GYS1, H2AX, H2BW2, H3-4, HES1, HIF1A, HK2, HSBP1, HSPA1A, IGF1R, IGFBP2, IGFBP5, INPP4B, IRF1, IRS1, ITGA2, ITGB1, JAG1, JAK2, JUN, KAT2A, KDR, KIT, L1CAM, LCK, LDHA, MAP2K1, MAP2K2, MAPK14, MAPK3, MAPK8, MAPK9, MAPT, MCL1, MDM2, MET, MIF, MKNK1, MMP2, MSH2, MSH6, MT-CO2, MTOR, MYC, MYH11, MYT1, NAPSA, NDRG1, NDUFB4, NF2, NFKB1, NOTCH1, NOTCH3, NR2F2, NRAS, NRG1, PARK7, PARP1, PCNA, PDCD1, PDCD4, PDGFRB, PDK1, PEA15, PECAM1, PGR, PIK3C2A, PIK3R1, PKM, PLCG2, PLK1, PMS2, PPIF, PREX1, PRKAA1, PRKAR1A, PRKCA, PRKCB, PRKCD, PTEN, PTK2, PTPN11, PXN, PYGM, RAB11A, RAB25, RAD50, RAD51, RAF1, RB1, RBFOX3, RBM15, RHEB, RICTOR, ROCK1, RPA2, RPS6, RPS6KA1, RPS6KB1, RPTOR, SCD, SDHA, SDHB, SERPINE1, SHC1, SLC16A4, SLC1A5, SMAD1, SMAD3, SMAD4, SNAI1, SOD2, SOX2, SRC, SRSF1, STAT3, STAT5A, STMN1, SYK, TFAM, TFRC, TGM2, TIGAR, TP53, TP53BP1, TSC1, TSC2, TTF1, TUBA1A, TWIST1, TYRO3, UBAC1, VDAC1, VHL, VIM, VTCN1, WEE1, XBP1, XIAP, XPA, XRCC1, YAP1, YBX1, YWHAB, YWHAE, YWHAZ
Column: 12943_2017_691_MOESM1_ESM.xlsx-Table_S4-Unnamed_1
Caption: cell lines purchased from cell line repositories or kindly provided by collaborators (Additional file **1**)  Supplementary tables. (XLSX 4615 kb)

Genes (547): AAK1, ABL1, ABL2, ACTR2, ACVR1B, ACVR1C, ACVR2A, ACVR2B, ACVRL1, ADCK1, ADCK5, AGK, AKT1, AKT2, AKT3, ALK, ALPK1, ALPK2, ALPK3, AMHR2, ANKK1, APC, ARAF, ATM, ATR, AURKA, AURKB, AURKC, AXL, BCKDK, BLK, BMP2K, BMPR1A, BMPR2, BMX, BRAF, BRCA1, BRCA2, BRD3, BRD4, BRDT, BRSK1, BRSK2, BTK, BUB1, BUB1B, CAMK1, CAMK1D, CAMK1G, CAMK2A, CAMK2B, CAMK2D, CAMK2G, CAMK4, CAMKK2, CAMKV, CASK, CCND1, CCND2, CDC42BPA, CDC42BPB, CDC42BPG, CDC6, CDC7, CDH1, CDK2, CDK3, CDK4, CDK5, CDK6, CDK7, CDK8, CDK9, CDKL1, CDKL2, CDKL3, CDKL4, CDKL5, CDKN2A, CDKN2B, CERK, CHD3, CHEK1, CHEK2, CHUK, CILK1, CIT, CLK1, CLK2, CLK3, CLK4, CNKSR2, COL1A1, COQ8B, CSF1R, CSK, CSNK1A1, CSNK1A1L, CSNK1D, CSNK1E, CSNK1G1, CSNK1G2, CSNK1G3, CSNK2A2, CTNNB1, DAPK1, DAPK2, DAPK3, DCLK1, DCLK2, DCLK3, DDR2, DGKA, DGKB, DGKD, DGKE, DGKG, DGKH, DGKI, DGKQ, DGKZ, DMPK, DSTYK, DYRK1A, DYRK1B, DYRK2, DYRK3, DYRK4, EEF2K, EGFR, EIF2AK1, EIF2AK2, EIF2AK3, EIF2AK4, EPHA1, EPHA10, EPHA2, EPHA3, EPHA4, EPHA5, EPHA6, EPHA7, EPHA8, EPHB1, EPHB2, EPHB3, EPHB4, EPHB6, ERBB2, ERBB3, ERBB4, ERN2, ESR1, ESR2, FASTK, FBXW7, FER, FES, FGFR1, FGFR2, FGFR3, FGFR4, FGR, FLT1, FLT3, FLT4, FRK, FYN, GAB1, GAK, GATA3, GCK, GRK1, GRK3, GRK4, GRK5, GRK6, GRK7, GSK3A, GSK3B, GUCY2C, GUCY2D, GUCY2F, HASPIN, HAUS3, HCK, HIPK2, HIPK3, HRAS, HUNK, IDH1, IDH2, IGF1R, IKBKB, IKBKE, ILK, INPP4A, INSR, INSRR, IP6K1, IP6K2, IP6K3, IPMK, IPPK, IRAK1, IRAK3, IRAK4, IRS2, IRS4, ITK, ITPK1, ITPKA, ITPKB, JAK1, JAK2, JAK3, KALRN, KDR, KIT, KLHL4, KRAS, KSR1, KSR2, LATS1, LATS2, LCK, LIMK1, LIMK2, LMTK1, LMTK2, LMTK3, LRRK1, LRRK2, LTK, LYN, MAK, MAP2K1, MAP2K2, MAP2K3, MAP2K4, MAP2K6, MAP2K7, MAP3K1, MAP3K10, MAP3K11, MAP3K12, MAP3K13, MAP3K14, MAP3K15, MAP3K2, MAP3K20, MAP3K3, MAP3K4, MAP3K5, MAP3K6, MAP3K7, MAP3K8, MAP3K9, MAP4K1, MAP4K3, MAP4K4, MAP4K5, MAPK10, MAPK11, MAPK12, MAPK13, MAPK14, MAPK15, MAPK3, MAPK4, MAPK6, MAPK7, MAPK9, MAPKAPK2, MAPKAPK3, MAPKAPK5, MARK1, MARK2, MARK3, MARK4, MAST1, MAST2, MAST3, MAST4, MASTL, MATK, MELK, MERTK, MET, MINK1, MKNK2, MLH1, MLKL, MOS, MST1R, MTOR, MUSK, MYC, MYLK, MYLK2, MYLK3, MYLK4, MYO3A, MYO3B, NEK1, NEK10, NEK11, NEK2, NEK3, NEK4, NEK5, NEK6, NEK8, NEK9, NF1, NF2, NFKB1, NFKBIA, NFKBIE, NLK, NPR1, NPR2, NRBP1, NRBP2, NRK, NTRK1, NTRK2, NTRK3, NUAK1, NUAK2, OBSCN, OXSR1, PAK1, PAK2, PAK3, PAK4, PAK5, PAK6, PALB2, PASK, PBK, PDGFRA, PDGFRB, PDIK1L, PDK1, PDK2, PDK3, PDK4, PDPK1, PHKG1, PHKG2, PI4K2A, PI4K2B, PI4KA, PI4KB, PIK3C2A, PIK3C2B, PIK3C2G, PIK3C3, PIK3CA, PIK3CB, PIK3CD, PIK3CG, PIK3R1, PIK3R2, PIK3R3, PIK3R4, PIK3R5, PIK3R6, PIKFYVE, PIM2, PIM3, PINK1, PIP4K2B, PIP5K1A, PIP5K1B, PIP5K1C, PKLR, PKMYT1, PKN1, PKN2, PKN3, PLK1, PLK2, PLK3, PLK4, PNCK, PRKAA1, PRKAA2, PRKACA, PRKACB, PRKCA, PRKCB, PRKCD, PRKCE, PRKCG, PRKCI, PRKCQ, PRKCZ, PRKD1, PRKD2, PRKD3, PRKDC, PRKG1, PRKG2, PRKX, PRP4K, PTEN, PTK2, PTK2B, PTK6, PTK7, PXK, RAF1, RB1, RELCH, RET, RHEB, RIOK1, RIOK2, RIOK3, RIPK1, RIPK2, RIPK3, RIPK4, RNASEL, RNF220, ROCK1, ROCK2, ROR1, ROR2, ROS1, RPS6KA2, RPS6KA3, RPS6KA4, RPS6KA5, RPS6KA6, RPS6KB1, RPS6KB2, RPS6KC1, RPS6KL1, RYK, SBK1, SCYL1, SCYL2, SCYL3, SGK1, SGK2, SIK1, SIK2, SIK3, SLK, SMG1, SNRK, SNX4, SP1, SPEG, SPHK1, SPHK2, SRC, SRM, SRMS, SRPK1, SRPK2, SRPK3, STK10, STK11, STK17A, STK17B, STK24, STK25, STK26, STK3, STK31, STK32A, STK32B, STK32C, STK33, STK35, STK36, STK38, STK39, STK4, STK40, STRADA, STRADB, STYK1, SYK, TAF1, TAF1L, TAOK1, TAOK2, TAOK3, TBCK, TBK1, TEC, TEK, TERT, TESK1, TESK2, TEX14, TGFBR1, TGFBR2, TIE1, TLK2, TNIK, TNK1, TNK2, TP53, TP53RK, TRIB1, TRIB2, TRIB3, TRIM24, TRIM28, TRIM33, TRIO, TRPM6, TRPM7, TRRAP, TSSK1B, TSSK2, TSSK3, TSSK6, TTBK1, TTBK2, TTK, TTN, TXK, TYK2, TYRO3, UHMK1, ULK1, ULK2, ULK3, ULK4, USP28, VRK2, VRK3, WEE1, WEE2, WNK1, WNK2, WNK3, WNK4, YES1, ZAP70
Column: 12943_2017_691_MOESM1_ESM.xlsx-Table_S5-Unnamed_9
Caption: cell lines purchased from cell line repositories or kindly provided by collaborators (Additional file **1**)  Supplementary tables. (XLSX 4615 kb)

Genes (13): ALG1L2, CCSER1, DUSP22, FHIT, GPHN, KLF5, PRKN, PSD3, RBFOX1, SCAPER, SFMBT1, SMAD4, WWOX
Column: 12943_2017_691_MOESM1_ESM.xlsx-Table_S6-Unnamed_6
Caption: cell lines purchased from cell line repositories or kindly provided by collaborators (Additional file **1**)  Supplementary tables. (XLSX 4615 kb)

Genes (229): ACACA, ACTB, ACVRL1, ADAR, AKT1S1, ANXA1, ANXA7, AR, ARAF, ARID1A, ATG3, ATG7, ATM, ATR, AXL, BAD, BAK1, BAP1, BAX, BBC3, BCL2, BCL2A1, BCL2L1, BCL2L11, BECN1, BID, BIRC2, BRAF, BRD4, CASP3, CASP7, CASP8, CAV1, CCNB1, CCND1, CCNE1, CD274, CD276, CD44, CDC25C, CDH1, CDH2, CDH3, CDK1, CDKN1A, CDKN1B, CDKN2A, CHEK1, CHEK2, CLDN7, COG3, COL6A1, COPS5, COX4I1, CTNNB1, CXCR4, DIABLO, DIRAS3, DUSP4, DVL3, E2F1, EEF2, EEF2K, EGFR, EIF4E, EIF4EBP1, EIF4G1, ELK1, EPPK1, ERBB2, ERBB3, ERCC1, ERCC4, ERCC5, ERRFI1, ESR1, ETS1, FASN, FN1, FOXM1, FOXO3, G6PD, GAB2, GAPDH, GATA3, GJA1, GLS, GLUD1, GYS1, H2BW2, HES1, HIF1A, HK2, HSBP1, IGF1R, IGFBP2, IGFBP5, INPP4B, INSR, IRF1, IRS1, ITGA2, ITGB1, JAG1, JAK2, JUN, KAT2A, KDR, KIT, L1CAM, LCK, LDHA, MAP2K1, MAP2K2, MAPK14, MAPK3, MAPK8, MAPK9, MCL1, MDM2, MET, MIF, MKNK1, MMP2, MSH2, MSH6, MTOR, MUC1, MYC, MYH11, MYH9, MYT1, NAPSA, NDRG1, NDUFB4, NF2, NKX2-1, NOTCH1, NOTCH3, NR2F2, NRAS, NRG1, PARK7, PARP1, PCNA, PDCD4, PDGFRB, PDPK1, PEA15, PECAM1, PGR, PIK3CA, PIK3CB, PIK3R1, PKM, PLCG2, PLK1, PMS2, PPIF, PREX1, PRKAA1, PRKAR1A, PRKCA, PRKCD, PTEN, PTGS2, PTK2, PTPN11, PXN, PYGB, PYGM, RAB25, RAD50, RAD51, RAF1, RB1, RBM15, RELA, RHEB, RICTOR, ROCK1, RPA2, RPS6, RPS6KB1, RPTOR, SCD, SDHA, SDHB, SERPINE1, SHC1, SLC16A4, SLC1A5, SMAD1, SMAD3, SMAD4, SNAI1, SOD2, SOX2, SRC, SRSF1, STAT3, STAT5A, STMN1, SYK, TFAM, TFRC, TGM2, TP53, TP53BP1, TSC1, TSC2, TUBA1A, TWIST2, TYRO3, UBAC1, UGT1A1, VDAC1, VIM, VTCN1, WEE1, XBP1, XIAP, XPA, XRCC1, YAP1, YBX1, YWHAB, YWHAE, YWHAZ
Column: 12943_2017_691_MOESM1_ESM.xlsx-Table_S10-Unnamed_1
Caption: cell lines purchased from cell line repositories or kindly provided by collaborators (Additional file **1**)  Supplementary tables. (XLSX 4615 kb)

Genes (519): ABHD6, ACO2, ADAT2, ADIPOR2, AFG2A, AGGF1, AGPAT5, AHR, AIMP2, AKAP11, AKIRIN2, ALG11, ALG3, ALG5, ALKBH5, AMOTL1, ANKRD10, ANLN, ANXA3, AP1M1, APLP2, APMAP, ARFGEF1, ARGLU1, ARHGAP35, ARHGEF10, ARHGEF17, ARID1B, ARK2N, ARMC10, ASCC3, ASF1A, ATAD2, ATOH1, ATP5F1D, ATP6V1B2, ATP6V1C1, ATP6V1E1, ATP7B, BAG4, BAZ1B, BIVM, BMAL2, C5orf15, C6orf120, C8orf76, CAAP1, CAPN7, CCAR2, CCDC25, CCDC50, CCNC, CCND2, CDC16, CDC23, CDC25B, CDC40, CDC42BPB, CDC45, CDCA2, CDK13, CENPW, CEP57, CEP89, CHD6, CHD7, CHKA, CHMP7, CHORDC1, CLCN2, CLN5, CLPP, CLPTM1L, CMAS, CNOT7, COG3, COG6, COMMD6, COPE, COQ3, CPAP, CRKL, CRLS1, CRNKL1, CRYL1, CSNK2A1, CSPP1, CTSB, CWF19L2, CYB5R4, CYC1, CYCS, DCAF13, DCP1A, DCTN6, DCUN1D2, DDX47, DERL1, DERL2, DGAT1, DGKH, DIS3, DNAJB1, DNAJC3, DOCK9, DRAM2, DRG1, DSG2, DTD1, DYM, DYNC2H1, ECH1, EIF3D, EIF4A2, EIF5, ELF1, ELP2, EMP1, ENTPD4, ENTPD6, EPB41L2, ERCC5, ERI1, ERLIN2, ESCO1, ESD, ESRP1, ESS2, ETNK1, EXOSC5, EXOSC8, EXOSC9, FAM135A, FAM91A1, FBXL3, FBXL4, FBXO32, FERRY3, FKBP4, FKBP9, FLAD1, FNDC3A, FZD3, GFUS, GINS1, GJB2, GNAI1, GOPC, GPALPP1, GPX3, GRINA, GSR, GSS, GTF2E2, GTPBP4, GZF1, HECA, HERPUD2, HGSNAT, HIGD1A, HMGB1, HOOK3, IBTK, IDH3B, IDI1, IFT74, IFT88, IMPACT, IMPDH1, INPPL1, INTS10, INTS6, INTS8, IRS2, ITM2B, KBTBD6, KBTBD7, KCTD20, KCTD9, KIF20A, KLF5, KLHL22, KLRC2, KLRC3, KLRC4-KLRK1, KPNA3, LACC1, LAMP1, LATS1, LEPROTL1, LIN37, LIN54, LMO7, LNX2, LSM14A, LSM7, LTV1, LZTR1, MAK16, MAP3K7, MAPK1, MAPK14, MAPKAPK3, MARCKS, MAVS, MCAT, MCM9, MCPH1, MDN1, ME1, ME2, MED15, MED21, MED23, MED30, MED4, MEX3C, MICU2, MIMS1, MIOS, MIPEP, MISP, MLF2, MPHOSPH8, MRPL13, MRPL40, MRPL57, MRPS31, MTAP, MTDH, MTFR2, MTIF3, MTMR6, MTMR9, MTRES1, MTRF1, MTRF1L, MTX1, MUC1, MYCBP2, MZT1, N4BP2L2, NAA16, NAA20, NAPB, NCLN, NDFIP2, NDUFA9, NDUFAF4, NDUFB9, NECAP1, NEIL3, NEK3, NHLRC3, NHSL1, NMUR2, NOAZFP, NOD1, NOP2, NSD3, NSFL1C, NSMCE2, NT5DC1, NUDT15, NUDT19, NUFIP1, NUP43, OBI1, OGDH, ORC3, OSTC, PAN3, PARP4, PBK, PCCA, PCID2, PCM1, PCMT1, PCMTD1, PDCD2L, PDCD5, PDCD6IP, PDLIM5, PDRG1, PDS5B, PDSS2, PERP, PET117, PEX3, PEX7, PHB2, PHF14, PHF20L1, PI4KA, PIBF1, PIK3C3, PINX1, PIP4P2, PITPNB, PKD2, PKP2, PLAA, PLEKHA2, PLPBP, PLRG1, PM20D2, POFUT3, POLD3, POLDIP3, POLR1D, POLR1F, POLR2I, POLR3D, POMP, PPID, PPIL4, PPP2CB, PPP3CC, PPP4R1, PRAG1, PREP, PROSER1, PRSS23, PSMB1, PSMD2, PSMD6, PSMD8, PSMF1, PSPC1, PTDSS1, PTK2, PTMS, PTPN2, PTPRA, PUS7, PXK, QRSL1, RAB11FIP1, RAB12, RAB20, RAB8A, RABGGTB, RAP2A, RASGEF1B, RB1, RBM22, RBM26, RBM28, RCBTB1, RCOR1, RECQL, RELL1, REPS1, RFXAP, RHOBTB2, RIOK3, RMC1, RMND1, RNASEH2B, RNASET2, RNF138, RNF167, RNF6, RPA1, RPF2, RPL21, RPRD1A, RRBP1, RSF1, RTCB, RWDD1, RYBP, SACK1F, SAE1, SAMD12, SAMM50, SAP18, SBF1, SCAF8, SCAP, SEC11C, SEC23B, SEC63, SEH1L, SERINC1, SERPINH1, SETD7, SFT2D2, SH2D4A, SH3BGRL2, SHPRH, SLC1A5, SLC20A2, SLC2A14, SLC33A2, SLC39A14, SLC39A6, SLC46A3, SLC50A1, SLC7A1, SLC9D1, SMAD1, SMAD2, SMAD4, SMAP1, SMARCC1, SMCHD1, SMKR1, SNAP29, SNRPB, SNX13, SOD2, SORBS2, SPATA13, SPATA25, SPATA6L, SPINT2, SQLE, SRPK2, STK24, STRAP, STX7, SUCLA2, SUGT1, SUN1, SUPT20H, TAF2, TAF4, TAX1BP1, TBC1D31, TBP, TCFL5, TCP1, TDRD3, TEAD4, TENM3, TENT2, TET2, TGDS, THOC1, THOC5, TIAM2, TLCD5, TM2D2, TM9SF2, TMEM230, TMEM260, TMEM68, TMTC4, TMX3, TNFRSF10B, TNKS, TOP1MT, TOP2B, TPD52, TPP2, TRAF3, TRAPPC8, TRIB3, TRMT11, TSC22D1, TTK, TTLL12, TTYH3, TUBGCP3, TXN2, TYW3, UBA2, UBAC2, UBE2H, UBE2W, UBL3, UBR5, UFL1, UFM1, UGGT2, UPF3A, UQCR10, UQCRB, URGCP, USF2, USP14, USP45, USPL1, VAPA, VCPIP1, VDAC3, VIRMA, VPS16, VPS28, VPS36, VPS37A, VPS4B, VTA1, VWA8, VWDE, WASHC5, WDR27, WDR73, WRN, WWC2, XPO4, XPO7, YARS2, YME1L1, ZBED4, ZBTB24, ZC3H12C, ZC3H13, ZDHHC2, ZDHHC20, ZHX1, ZIC2, ZMYM2, ZMYM5, ZMYND11, ZNF337, ZSCAN21, ZUP1
Column: 12943_2017_691_MOESM1_ESM.xlsx-Table_S11-Unnamed_4
Caption: cell lines purchased from cell line repositories or kindly provided by collaborators (Additional file **1**)  Supplementary tables. (XLSX 4615 kb)

Genes (276): AHI1, AHR, AKAP12, ALG11, ALG5, ANKRD40, ANKRD49, AP4S1, APOBEC1, APOLD1, ARFGEF1, ARHGAP42, ARHGAP5, ARHGDIB, ATAD2, ATP11A, ATP7B, ATP9A, B4GALT5, BAG4, BBS10, BCR, BLTP1, BLVRA, BMAL2, BYSL, C19orf12, CABIN1, CALD1, CAPRIN2, CARD11, CCDC122, CCDC68, CCDC82, CCDC91, CCND2, CCNE1, CDADC1, CDKN1B, CENPW, CEP57, CHRAC1, CHST15, CILK1, CKAP2, COG6, CPA6, CRKL, CRYL1, CTSA, CWC15, CYC1, DCHS2, DCUN1D2, DDHD2, DDTL, DGAT1, DNAJC15, DNAJC3, DNMT3B, DOCK1, DOCK4, DSCC1, DTD2, DYNLRB1, EFR3A, ELF1, EMG1, EMP1, ENC1, ENDOD1, EPDR1, EPHB6, EPPK1, EPSTI1, ERBB2, ERV3-1, ESD, EZR, FAM169A, FAM76B, FAM91A1, FAR2, FBXL20, FBXL6, FBXO32, FOXM1, FOXRED2, FREM2, G2E3, GCNT4, GDPD5, GFUS, GGTLC2, GJB2, GLIPR1, GLO1, GNA12, GPAA1, GPR33, GRAMD1A, GRB7, GRTP1, GSTT1, GUCD1, HAUS8, HBS1L, HEATR5A, HEBP1, HECTD1, HIC2, HMGN3, HPS4, IGF2BP1, IL15, IQGAP2, ITCH, JPH1, KCNK5, KIAA1671, KLHL42, LCA5, LDHB, LMBRD1, LOC391322, LRATD2, LRCH1, LZTR1, MAK16, MAL2, MAML2, MAP3K5, MAP7, MAPK1, MCM3, MED29, MIF, MRE11, MRPL21, MRPS10, MTBP, MTFR2, MTMR2, MYB, MYC, MYL9, MYO6, MYO9B, NAPRT, NAV3, NECAP1, NEK3, NET1, NLK, NOS2, NR2F6, NUBPL, OARD1, OCEL1, OXGR1, PAF1, PAK4, PANX1, PCDH18, PDE10A, PDK4, PDSS2, PGAP3, PHIP, PHLDA1, PI4KA, PIAS2, PLAC8, PLEKHG2, PMEPA1, PON2, PON3, POP4, PPFIBP1, PPIL2, PPP1R14C, PRAG1, PRAME, PRDX5, PREP, PRKDC, PROSER1, PSMC4, PTHLH, QRSL1, RAB27B, RAD21, RAP2A, RASSF8, RB1, RECQL, REV3L, RFC3, RPL7L1, SAMD12, SAYSD1, SCAMP1, SCFD1, SDF2L1, SEMA3A, SERPINB5, SERPINB8, SERPINH1, SIN3B, SLC17A9, SLC46A1, SLC9D1, SMARCB1, SMC1B, SNAP29, SNRPD3, SPECC1L, SQLE, SRRD, SS18, ST3GAL1, STRN3, SUCLG1, SUGCT, SYNRG, SYTL3, TAF2, TAF8, TATDN1, TBC1D3B, TBPL1, TBX20, TDRD3, TFIP11, TM2D2, TMEM140, TMEM14A, TMEM200A, TMEM65, TMEM70, TMEM97, TNFAIP1, TRERF1, TRPS1, TTYH3, TULP3, UBE2L3, UBR2, UFM1, UNC5CL, URI1, USE1, VGF, VGLL3, VMA12, VPS13A, VPS28, VPS36, VTN, VWA8, WASHC5, WASL, XBP1, XPO4, YAP1, YDJC, ZFP36, ZNF180, ZNF280A, ZNF280B, ZNF572, ZNF655, ZNF680, ZNF70, ZNF780A, ZNF780B
Column: 12943_2017_691_MOESM1_ESM.xlsx-Table_S13-Concurrent_outliers_on_gene_copy_number_and_gene_expression_level_in_individual_cell_lines
Caption: cell lines purchased from cell line repositories or kindly provided by collaborators (Additional file **1**)  Supplementary tables. (XLSX 4615 kb)

Paper: PMC5498998
